Paper: PMC10014306
Gene lists read by software from the paper's tables and supplementary files (Rummagene). Names were converted to human gene symbols, whatever the organism studied; row order is not kept.

Column: main.nxml--Gene
Caption: the placebo group. For these CpGs, variance was generally decreased in the NR group. (**Table 2**)  Analysis of methylation varianceHRKPHF12–SNRPBJKAMP/L3HYPDHSLCO5A1CCDC101AMACR/C1QTNF3C14orf167/DHRS4TMEM14AERICH6-AS1BHLHE40C2CD2MCCPLXDC2
Genes (10): C2CD2, SGF29, PLXDC2, PHF12, SNRPB, HRK, TMEM14A, SLCO5A1, MCC, BHLHE40
